Paper: PMC11739074 (part 2 of 2)
Gene lists read by software from the paper's tables and supplementary files (Rummagene). Names were converted to human gene symbols, whatever the organism studied; row order is not kept.

Column: Table3.xlsx-Downregulated-Gene_symbol
Genes (1388): GSKIP SLC40A1 CDKN2AIP DNAJB9 CPEB4 HS2ST1 DNAAF2 KCNT2 SUMO2 HSD17B11 SEPTIN7 HNRNPH1 NECAP1 SPTLC1 CILK1 DPH3 TMEM128 MLLT11 CHD9 CEP85L TM9SF3 LDLRAD4 TSPYL1 SLC30A9 VPS4B TVP23B UBA3 ZNF664 VMA21 YEATS4 DERL1 ZNF180 DCTN4 IRAK1BP1 SOS2 SERINC1 ARPC5 PLEKHA1 SELENOT WARS2 THAP5 TAOK1 MED31 SLC4A7 DCAF17 PRNP PAIP1 TRIB3 RBM27 RASA2 CDH15 CAPZA2 TRAPPC13 DNAJB11 CEP20 TENT4B RBBP4 TMED7 HOOK3 ING3 N4BP2L2 CLINT1 ARID4A DNAL1 POLR2M SNRPE ZNF622 HNRNPA3 HELZ HNRNPLL RCN1 LZTFL1 FAM199X RRN3 ARFIP1 SLC35D3 BNIP2 LDAH M6PR TSLIG2 TRNT1 RNMT SBNO1 ARL5A FAM76B TRAK2 TLE4 MGAT2 PRDM8 TSC22D3 NHLRC3 KIDINS220 ZNF655 ALG12 CBLN4 PCMTD2 HIPK1 PDS5B ASTN2 PHF10 ZNF92 SLC6A15 GABPA EIF5 EIF4E3 LARP4 MORF4L1 MAT2A KLHDC7B FBXO5 ZBTB44 HMGN2 GGH PTGFR RFK LAMP2 SEPTIN10 NBPF1 RBM12 SGMS1 CRY1 PC PRKAR1A SOX4 NAA30 ADH5 BORCS7 CRISPLD1 RIOK3 DBH SPRED1 MED8 TMEM170A ETV3 LEPROTL1 MTMR6 ZNF367 NUFIP2 PPP1R2 ZBTB34 POLR3B RASAL2 MARCHF7 MTHFD2 EIF1AX FNIP1 TOMM70 TRMT13 ETNK1 PREPL DDX3X SLC7A1 CTR9 TMEM38B TMEM18 CREBRF PGGT1B MSI2 PFN2 DCK NDUFB5 LATS1 TRMO KIAA0825 SUCO ZDHHC17 DCC HNRNPH2 WNK3 CAMSAP2 HUS1 RUFY2 GHITM STARD3NL RPN2 IPO7 CHM GULP1 ZNF407 COPS5 AP3S1 TCF12 FBXO45 E2F5 RAP1GDS1 TUSC3 SNX19 SLC30A6 LIN7C UBE2D1 FGFR1OP2 MTO1 BMI1 PACC1 EXOC8 SLC38A2 USP16 RNF11 FOXN2 PHTF2 RWDD4 BPNT2 GRM8 MBTPS2 SOCS4 CAPN7 NIPAL2 RPF1 TRMT61B MXD1 TMEM192 LMBRD2 RNF2 PIKFYVE KLHL23 C11orf58 ELAVL2 UTP14C ASXL3 G3BP2 CEP170 MATR3 FBXO28 BEX2 SLC1A4 PDE10A AKNA FAM107B FNIP2 TMEM64 PRMT6 LCOR NPY2R NDUFB9 CEBPB CCP110 HSP90AA1 BBS10 CCNG1 UBQLN2 RC3H1 MARCKS THSD7A KDELR2 SLC30A5 CARS1 SLC7A11 IREB2 PNP STAG1 BNIP3L XRCC4 ZDHHC15 NUS1 TRUB1 PIGA BRPF3 TMEM209 KCNJ9 C6orf120 EIF1B GFPT1 ZBTB35 OXCT1 FAM76A ZNF680 TBPL1 NIN CUL4B STC2 SC5D MAGEA6 GFRA3 UBE2Q2 RAB14 SLC30A7 ITGB1 NFYB THAP10 CALR NAB1 LRP12 EEF1E1 ZRANB2 RMI1 ZBTB41 TTLL7 GOT1 MAP3K1 CGGBP1 RAB8B RCHY1 SOX6 PLPP3 CASD1 BOD1L1 BIRC2 ADAMTSL2 CD164 ADGRB3 DESI2 SYT14 LYRM1 JMY IMPA1 POLR2K ERRFI1 SMYD2 GTF3C4 ANKRD50 PCNP CXADR MYO5A TRAM1 GFM1 SLC5A3 ABCB10 THUMPD1 SERP2 GNA13 SEC24D ATAD2B DR1 RETREG1 KHDRBS3 SHROOM3 GALC YWHAQ ATF5 OSTC CEP41 RCBTB1 CCPG1 ZNF300 ARF4 RSPRY1 RTN1 BLOC1S6 WDFY1 RAB2A CD200 RSL24D1 XYLT1 AVEN GABRB3 EFNB2 ZFP91 PSMD10 B3GNT2 CLDN12 PAK2 ZBTB38 THAP12 FAM171A1 TSN PRKAR2B PWWP2A CHML ANGPTL4 ZBTB14 TMEM65 DCPH1 LRIF1 CLIC4 ADAM9 STAG2 CPEB2 PYGO1 HSP90B1 SERPINE2 SMAP1 SPPL2A VEZF1 SRSF2 MIB1 WDR47 NEK7 LYSMD1 ZNF804A PHGDH TMED2 TASP1 MAK16 MRPL15 ALG10B BLTP3A SGTB PDIA6 PIGK MRPS35 CDKN2C CCNG2 DSCC1 SINHCAF MAGEA12 RPS6KB1 LCLAT1 CHSY1 USP38 CDK5R1 FSD1L PPM1A KNL1 SETD7 PANK3 RC3H2 GZF1 ARMCX5 CREB1 GOLGA7 ARMCX1 RPN1 PJA2 TMEM87B MSANTD4 SACM1L EID1 MPC1 COIL COMMD7 TMPO NKAPD1 CFAP97 PROX1 PRKAA2 TES AP1AR TRAM1L1 ANKRD29 RPS6 GDAP1 POU3F2 RUNX1T1 DNAJC16 MAP4K3 SELENOS PTBP2 NELL2 ATAD1 TSPYL5 BMPR1B SYF2 ZC2HC1A SCOC FBXO30 SENP7 YIPF5 AFTPH KLF3 RLIG1 DDIT3 NHLRC2 PM20D2 OSBPL11 TNFRSF19 AP3M2 TMEM263 LUZP2 BZW1 MBLAC2 SPIN1 CRPPA MRPL54 ATP11C POU3F3 NANS ACTR3 DNAJC6 DENR ANAPC10 AGGF1 TMEM267 CNIH1 CCNC FLRT3 CTSO MYBL1 GREB1 ST13 RAB39B LEMD3 KLF12 GCSH H2AZ1 DNER NEDD9 EGLN1 SGCB OSTM1 RNF170 ACTR10 CTBP2 LRRTM4 MFSD6 H2BC5 EIF4G2 TADA2A TMEM161B EDEM3 UBE2E3 ATP2A2 RFC3 PRDX3 KTN1 SPIN3 ANKRD12 BCKDHB AASDHPPT MTHFD1L YARS1 IKZF5 SERBP1 SMNDC1 MARCHF5 ZNF711 CARD11 GLCCI1 HSPA13 PPP1CB HNRNPC HOMER1 KHDC4 LY6G5B COMMD10 RCOR1 TSPYL4 PPP1R9A GMFB RFX3 SRSF6 TFRC RBM3 CACNA2D1 CBFB ARL8B SESN2 GDF10 INHBA DYNLT2 LIN54 EXTL2 SMDT1 SLC3A2 RCOR3 NXPH1 RNF139 MTMR2 PRPF18 MRPL30 CAB39 ESD MYSM1 PPIP5K2 GABPB1 DERL2 PPP1CC LRRC8D TMEM50B ASXL2 SNRK MBTD1 NUDT21 TMEM33 MATCAP2 ENOPH1 CCNY BRD10 YIPF4 GOLPH3 TDP2 IRS2 ABCA12 RNF38 CNTNAP4 MAGT1 CDK2AP2 CRBN COA7 PAK5 RAP1B FYTTD1 RMND5A KLF15 BTBD10 DIP2B PSMF1 PRRC1 RO60 DNAJC3 DENND6A PSMD14 RBMXL1 CIPC ASAH1 ZHX1 MTHFD2L CMTR2 PHAX ERLEC1 ZFP1 C1orf53 TSEN15 PPP1R12A RPP14 TMEM41B FAHD1 HK2 SDHD RAB10 TET2 ZNF107 ZBTB26 SEL1L SPAST CERK FICD TOP1 CERS6 BFAR TCEA1 FAM204A HNRNPF XPOT ASIC2 GNAQ EIF3J ST6GALNAC5 ACAP2 RBM7 TAF9B BTF3L4 ATE1 ZNF268 GPALPP1 OGFRL1 PKN2 RSRP1 HYOU1 RFXAP NUDT11 MESD YWHAB LRP6 HOOK1 TRPC1 ZNRF2 NCOA2 GPR180 PDHX SLC1A2 TLCD4 ARHGAP9 MAP3K7 SLC10A7 RAD51AP1 SHOX2 EMC7 PEX12 SCYL2 TUBE1 ZNF697 LUC7L3 MORC3 PMAIP1 HNRNPA0 ELK4 MSH2 BROX SEPTIN14 FNDC3B FPGT RGS7 TM6SF1 SYNCRIP SNX30 GPR173 HDGFL3 ESRRG C6orf62 SLC33A1 ALDH6A1 RAB1A CSGALNACT2 CBLN2 ETV1 ZNHIT3 NUDT14 CDC42SE2 SOCS5 LNPEP FZD5 ATP6AP2 PIK3R1 NR3C1 UBXN2B ZNF594 UBE3A AKAP11 AP4S1 ADO STS VMA12 CHGA MYNN SPCS2 HYCC2 STK26 ARHGEF2 RAP2C NELL1 ZNF639 MICU3 PLCB1 PNMA1 ANAPC16 PLEKHF2 ERO1B RAMAC BTBD1 ZMPSTE24 CHMP2B UBE2W PHF6 APOOL MOSMO GBE1 TMEM179 CHMP5 KLRG1 NARS1 RSBN1L ARL6IP1 BLTP3B SMIM13 NPTN GALNT1 TGFBR1 TMEM167A MPZL3 SLC44A1 CABP7 FBXO8 SACS BRAF PCDH17 CREBL2 CISD2 TIMM8B SMAD4 HACD2 BEND6 RNF187 ZBTB2 CHAC1 ESCO1 RGMB ZFAND2A TSPAN12 PCK2 CDK17 SNX3 MAD2L1 FAM217B HECTD2 WASF1 SKIL SLC30A1 ALG14 KBTBD8 GON7 EIF1 MINDY3 NEFL ZNF681 STT3B FAM171B SERP1 LINGO2 CLNS1A IPO11 FLRT1 ZNF33B TEFM SEC23A PDIA3 KLHL7 LMAN1 GOLT1B NDUFAF4 MTG1 USP37 TRIM23 KLHL28 ZNF207 CBLB SHPRH GNA12 ZNF281 PXYLP1 RCBTB2 TXNL1 NSL1 PHF5A ACADM ZNF518A CANX SHMT2 OSGIN2 CCDC6 TMED10 DENND1B MTMR4 AEBP2 HSPA5 ATL1 PPP4R3B TOMM20 DACH1 ARRDC3 SLC35B1 VCPIP1 SEPTIN5 EXOC6 TARS1 NAPEPLD DEK PIGM ASNS HAND1 ALKBH8 INSM2 CLTA C1D SLC35A5 STAM2 FCHO2 ATP2B1 EPC2 TRIM36 NT5DC1 LYSMD3 SIAH2 VSIG10L2 CCDC71L KRT10 UBIAD1 NIBAN1 UHMK1 TIMM17A NAMPT BAG4 RAD21 CNOT7 SNX18 C2orf69 UBE2B PTGER3 MINPP1 FAM13B ACVR2B WSB2 NRAS UGP2 ZFAND1 SNX4 PYROXD1 DYNC1LI1 KHDRBS1 TAB2 RORA TENM3 ZMYND11 KIF26B SEC22B FMR1 MOSPD1 ZCCHC10 CRELD2 ST8SIA3 BAG2 PIGH PLPPR4 PTGES3 CDC73 SPOP DCUN1D1 ESF1 IFT56 CAAP1 TXNDC9 RNPC3 CHORDC1 LRRC34 ATF2 ACTR6 LRRN3 G3BP1 PDE12 ZDBF2 PRKACB RPS7 SNX13 PFDN4 CLVS1 CTDSPL2 RPS6KA3 SRP9 TMCO1 YAF2 SLC39A14 PHACTR1 PIP4P2 FMC1 SLAIN2 KCTD15 H2AC6 ANKRD46 ALDH1L2 DOLPP1 VSTM2A GRIK2 TMX1 PLEKHA3 PTBP3 SLAIN1 SP4 KITLG SLC6A9 LAMP3 PDCL3 ASPH IDH1 CSRNP3 ZNF148 GLRX3 BMPR1A FBXW11 PGAP1 LANCL2 SREK1 EEF1B2 MED30 ZBTB11 PPM1B KPNA3 NUDCD1 DLAT CCSAP UFM1 TMEM45A TMEM170B PARP11 ITPRID2 BLZF1 USP1 MBNL1 RIMOC1 GLRX5 LPGAT1 SH3GLB1 CCNT1 VTA1 C21orf91 PAQR3 TM9SF2 TAS2R14 RB1 RAP1A PEG3 MCFD2 CREBZF TAF9 CDKN1B TPD52 FBXL2 ITFG2 SLC25A32 BTG1 BCLAF3 RFX7 CARF CLK4 PIK3C2A ZNF644 MED20 CNGB1 PHOX2B LIN37 TP53I3 MON1B HDX GMCL1 NMD3 ZXDB UBTD2 KIF5B TBCC UBR1 TBC1D23 TSC22D2 GOLM2 PPP2CB RBM18 RPL30 PHF20L1 TTC14 PPP3CA APPBP2 DDR2 KLHL20 CD163L1 SPOPL GET1 DEPTOR CHMP1B TNPO1 TMEM106B WARS1 SGPP1 PEX2 ZNF800 DPYD DHX15 MRPL1 TMEM135 H2AC25 ELAVL4 PSAT1 ADAM10 EPAS1 AFF3 RTKN2 VPS36 SLC25A33 TAB3 MIS12 PPP1R15B LRRC40 ST6GAL2 UBE2QL1 SLC25A46 RPS6KA5 TG SELENOK ZDHHC21 RNF168 LAMTOR3 ARGLU1 NECAB1 C3orf38 MAP6 TXNDC15 LYSMD2 SEC11C CYB561 JADE3 PARP8 LNX2 TFAM BICRAL FBXL17 NHS C5orf24 SP3 VBP1 TRIM2 PKIA PDIK1L RNF20 TWF1 TRIM33 ZNF181 KANSL1L KIF3A PYURF CBX3 ZNF512 HERPUD1 CSNK1G3 ATF6 ABHD13 TSPAN13 KLHL24 MTARC1 SPTY2D1 KPNA4 SRPRB FAM91A1 RAB21 TMED5 KLHL9 TADA1 PRLHR EDIL3 TMEM168 MIER3 CCDC91 RNF13 BOD1 ATG12 PDZD8 GNPDA2 TMEM165 DUSP12 KIAA1586 PRPSAP2 PARD6B CPOX VPS26A MAPK6 ZNF654 ZNF780B CSTF2T PRKAA1 SYS1 SYPL1 UGGT1 PCGF6 LBR N4BP2 PCBP2 EXOSC6 B3GNT5 ALG5 CDK6 TMEM126A NIP7 UBXN4 BACH1 UMAD1 DICER1 RNF138 MMP16 RPL39 COMMD8 RAB33B OSBPL8 AARS1 ACBD3 AGPAT5 IER3IP1 CLTC VPS13C MAN1A1 LRCH2 ZFR SOD2 MZT1 FAM3C PDIA4 AZI2 UBE2J1 BCLAF1 AP1S2 QKI PHIP HTR1E PPIL1 EIF3A TTC33 KLHL42 MIMS1 SCAMP1 DGKI ACTR2 TWSG1 YOD1 SUCLA2 KLHL15 ANKRD44 RHOBTB3 ENTPD7 ARL5B FAIM DDIT4 SMIM15 EDEM1 SARAF NDUFB7 ZEB1 MAP2 EPRS1 EIF4EBP1 BRMS1L SLC2A13 NOL4 FOXN3 TSTD2 PPA1 MAGEA2 TMEM123 UNC50 ATP6V1G1 NDST3 GDAP2 TLK1 GRPEL2 SMAD5 GLS SEC62 CLN6 DPYSL2 EXOC5 SKP1 SLC25A40 YTHDF3 MFSD1 NEK4 VEZT HSPA9 PGBD2 CPD PPIB DYRK1A SLC19A2 CIAO2A TAF1A DCAF10 SOCS6 TAX1BP1 ZNF736 RAB18 PI15 COMMD2 FUBP1 TPRKB SLC35A3 DNAJB14 TCTA DRGX NAP1L3 CPSF6 UTP25 ARHGAP5 RPP40 ASF1A VCPKMT MAP9 TOX SLC7A5 CERS2 MINDY2 PNPLA8 COPS2 SEC23B SIRT1 CSDE1 MAT2B ITGB8 UBA2 PAFAH1B2 SPCS3 KBTBD6 NECTIN3 SAMTOR DDX49 WASL BCL10 SCAI MAGI3 SLC38A1 SEC63 CNTN6 SASS6 PPTC7 KCNJ2 TMEM126B RNF141 KBTBD4 SDF2L1 SIAH1 CMPK1 FLVCR1 FAM169A ATP6V1A RYBP TMTC3 TMEM181 ETS2 SMAD2 OTUD6B FAM161B FZD6 RELCH DPY19L4 GTF2A1 METTL9 CGRRF1 SRP72 MEX3B NIPSNAP3A RB1CC1 NNAT GPR27 ERAP1 UGDH TMX2 BDP1 MTDH NRBF2 SNX16 PTMA XBP1 ZYG11B EAF1 DNAJA1 RICTOR EEF1A1 NDUFAF2 FBXL3 RPL9 MTPN RAB11FIP2 TBL1XR1 SMC2 LIG4 C1QBP GPT2 HS6ST2 DRC8 BCAT1 MAP3K2 DCP2 SORBS2 GOPC DDX21 SSR1 FAM161A BICD1 SPTSSA ZDHHC20 AKAP5 RPRD1B CYB5R4 IGF2BP3 ZBTB21 ARL6 ARB2A FNDC3A CUL5 MT1F ARL6IP6 COPS4 HAPSTR1 ZFX HIPK3 P4HA1 CNNM2 CEBPG CADM1 NUP58 HNRNPR C12orf57 GOLIM4 DOK6 PEX5L BCAP29 MFAP3 ZEB2 KBTBD7 PLCL1 RHOQ ANKIB1 STRAP VAMP7 AMD1 DMD BMPR2 TET3 PARPBP PLPPR5 MPHOSPH6 PPIL4 RSBN1 ROCK1 RPE ALCAM MOB4 THAP1 ODC1 LTN1 NUP43 VKORC1L1 RRP15 CNTN4 RDX NXT2 CCDC112

Column: Table4.xlsx-transcription-Gene_name
Genes (68): NOTCH3 ZNHIT3 ATMIN THAP10 ZBED4 THAP1 LRIF1 BBS10 NR3C1 SLC38A3 ERCC2 ACTR2 ZNF148 ZNF268 BMPR1B SREBF2 CD200 MOSPD1 TDP2 CALR MORF4L2 AGER C1D CEBPB YWHAQ ARID4A NEK4 CNOT7 DCP2 RPS7 USP16 ZNF518A C1QBP JUND ZNF692 DEK DDIT3 GRIN1 BTG2 UBE2E1 HR AEBP1 AGAP2 SFRP1 ZNF281 AGRN ARF4 ZNF107 ELAVL4 ACTR3 HSPA5 XBP1 COPS5 HNRNPA3 COPS2 CBX3 NAMPT FMR1 CDKN1B MTDH JUN TEFM KHDRBS1 ZEB2 JADE3 ZNF22 TSN N4BP2L2

Column: Table4.xlsx-chromatin-Gene_name
Genes (28): THAP1 COPS5 ZEB2 UBE2B CEBPB MORF4L2 ZNF518A FMR1 XBP1 TSPYL5 ZBED4 JUND ASF1A USP16 TSPYL1 JUN SREBF2 TDP2 DCP2 MSH2 ARID4A HR NR3C1 DDIT3 HNRNPA3 CBX3 DEK RPS7

Column: Table4.xlsx-methylation-Gene_name
Genes (6): HR TDP2 ARID4A XBP1 WTAP DCPH1

Column: Table4.xlsx-histone-Gene_name
Genes (19): TSPYL1 HNRNPA3 MORF4L2 USP16 XBP1 JADE3 ELAVL4 FMR1 HR KANSL1L DCP2 TSPYL5 DEK TDP2 CBX3 RPS7 ASF1A IPO7 CEBPB

Column: Table5.xlsx-pink_CTR_nodes-Gene; Table5.xlsx-pink_proAD_nodes-Gene; Table5.xlsx-pink_defAD_nodes-Gene
Genes (120): DTX3L PARP9 GIMAP6 PEAR1 SYTL1 GBP3 CAPS S1PR3 C4A GBP5 OSMR RIGI IL18BP SP110 EMB ZNFX1 XAF1 AKNA IRF1 LILRB1 PTAFR GIMAP2 VMP1 IL6R VSIR STAT2 BATF2 GBP4 COL27A1 SPOCD1 C1QC PPP1R18 SYK FXYD5 ARHGAP27 SAMD9L CALHM6 GBP2 TMEM132C AGTRAP BEST3 TNFRSF11A ARHGAP18 CCDC167 CALCOCO2 MOV10 TMIGD3 GPC6 PARP10 HCST SMIM3 ARSD TRIM25 MS4A7 DRC8 IFIT3 FGL2 TNFSF13B H4C8 NRROS SLC25A19 PDCD2 MAFB S100A16 TMEM119 HAVCR2 HELZ2 KCNE3 TAP2 FAM181A METRNL OAS2 POGLUT3 NLRC5 GIMAP8 LPAR5 FYB1 PIK3AP1 DOK3 CP CKLF TRIM69 RAB27A MKNK2 FERMT3 CMPK2 DDX60L ADAMTS2 RSAD2 CTSS SCAMP2 SOCS3 MS4A6A SAMD9 DISP1 IL17RA RNF213 HLA-DOA EHD4 MOB3C PARP14 SPCS3 UBALD2 GIMAP7 ACSL5 TMT1B PRAM1 TRIM56 ANGPT2 IKZF1 GBP1 SLFN11 RCSD1 CXCL16 ZC3HAV1 SAMHD1 IFIT2 APBB1IP BCOR ADAP2

Column: Table5.xlsx-pink_CTR_edges-Gene1; Table5.xlsx-pink_CTR_edges-Gene2; Table5.xlsx-pink_defAD_edges-Gene1; Table5.xlsx-pink_defAD_edges-Gene2
Genes (42): XAF1 CALHM6 HLA-DOA TMT1B ZNFX1 SPOCD1 CMPK2 IRF1 ADAMTS2 IFIT2 GBP2 TNFSF13B SAMD9L DTX3L H4C8 TRIM25 PARP14 SAMHD1 RSAD2 SAMD9 RNF213 TRIM56 GBP4 STAT2 RIGI OAS2 ZC3HAV1 GBP3 TRIM69 NLRC5 GBP1 IFIT3 TAP2 HELZ2 IL18BP MOV10 DDX60L GIMAP2 PARP9 GBP5 BATF2 SYTL1

Column: Table5.xlsx-pink_proAD_edges-Gene1; Table5.xlsx-pink_proAD_edges-Gene2
Genes (68): IL18BP SOCS3 OSMR S1PR3 IL17RA HAVCR2 ACSL5 SMIM3 FYB1 TNFSF13B DTX3L TMIGD3 APBB1IP UBALD2 GBP3 C4A STAT2 FGL2 CP NRROS METRNL IKZF1 HELZ2 TMEM119 CKLF ARHGAP18 GBP4 PARP9 GBP1 FXYD5 CALCOCO2 SYK SAMHD1 MS4A7 GBP2 SCAMP2 CXCL16 CALHM6 TRIM56 SLFN11 ANGPT2 DOK3 AKNA SLC25A19 PARP10 MS4A6A GIMAP6 MOB3C S100A16 VMP1 AGTRAP PARP14 TRIM25 CTSS PRAM1 ADAP2 HCST PPP1R18 ZC3HAV1 IL6R PTAFR PIK3AP1 C1QC TMEM132C EHD4 MKNK2 RAB27A FERMT3

Column: Table5.xlsx-darkgrey_CTR_nodes-Gene; Table5.xlsx-darkgrey_proAD_nodes-Gene; Table5.xlsx-darkgrey_defAD_nodes-Gene; Table5.xlsx-darkgrey_CTR_edges-Gene1; Table5.xlsx-darkgrey_CTR_edges-Gene2; and 4 more
Genes (23): FAM107B DNAJC15 NFIA ZSWIM6 UBN2 ARMC1 TEAD1 STMP1 RTF2 CRIPT SNX9 TMBIM4 KLHL5 NUDCD2 KRCC1 MAP4K4 MCMBP ZBTB20 FAR1 NAV1 FGD4 ZDHHC9 RBM22
